Paper: PMC8846329
Source: Rummagene, which extracts columns of genes from supplementary tables. Genes are given as human symbols even where the study used another organism, and not in the table's order.

Column: Table2.XLSX-DEGs-SYMBOL
Caption: Click here for additional data file
Genes (369): AADAC, ABCA6, ABCA8, ABCA9, ADAMTS18, ANGPT1, ANGPTL4, ANKRD30B, ANLN, ANP32E, ARHGAP11A, ARHGAP11B, ARPP21, ARRDC4, ASF1B, ASPM, ASPN, ATAD5, ATP23, AURKB, BARD1, BIRC5, BLM, BMPER, BRCA2, BRIP1, BUB1, CADPS2, CAVIN2, CCDC15, CCDC150, CCNA2, CCNB1, CCNB2, CCND2, CCNE2, CCNF, CD177, CD96, CDC20, CDC25A, CDC45, CDC6, CDCA2, CDCA7, CDCA8, CDCP1, CDK1, CDK2, CDKN2C, CDKN3, CENPE, CENPF, CENPH, CENPI, CENPK, CENPQ, CENPU, CENPW, CEP55, CFH, CHAF1B, CHEK1, CHRNA5, CIP2A, CKAP2, CKAP2L, CKS2, CLSPN, CPAP, CPED1, CRISPLD1, CRISPLD2, CRLF1, DAAM2, DBF4, DEPDC1, DEPDC1B, DHRS3, DHRS9, DKK2, DLGAP5, DNA2, DOCK2, DPP4, DTL, E2F1, E2F8, ELOVL2, EMCN, ENPP2, EPGN, EPPK1, EREG, ERG, ESCO2, ESPL1, EVA1C, EXO1, EZH2, F3, FAM111B, FAM180A, FAM43A, FANCA, FANCB, FANCD2, FANCE, FANCI, FAXDC2, FBXO43, FBXO5, FGL2, FNDC4, FOXM1, GALNT5, GAS2L3, GCKR, GDF15, GEN1, GINS1, GINS2, GINS3, GMNN, GPSM2, GRB14, GRIA3, GTSE1, H1-1, H1-5, H2AC13, H2AC14, H2AC17, H2AC21, H2AC8, H2BC13, H2BC14, H2BC3, H2BC4, H2BC7, H3C6, H3C7, H3C8, H4C3, HASPIN, HBEGF, HCN2, HELLS, HJURP, HMGB2, HMMR, HSPB6, HTR1B, HTR1D, IDUA, IFNA1, IFNE, IGFBP2, IGFBP5, IKZF2, IQGAP3, ITGA2, ITGB3, KCNJ2, KCNN4, KCNT2, KCTD12, KCTD4, KIF11, KIF14, KIF15, KIF18A, KIF18B, KIF20A, KIF20B, KIF22, KIF23, KIF24, KIF2C, KIF4A, KIFC1, KIT, KNL1, KNTC1, KRT14, KRTAP1-1, KRTAP1-5, KRTAP2-3, KRTAP4-8, LAMC2, LBR, LIPH, LMNB1, LOXL4, LRRC17, LRRCC1, LUZP2, LXN, MAD2L1, MANSC1, MAP2K6, MASTL, MBOAT1, MCAM, MCM10, MCM2, MCM3, MCM4, MCM6, MCM7, MELK, MFAP5, MILR1, MKI67, MMP12, MMS22L, MND1, MOXD1, MR1, MSH2, MTBP, MTFR2, MYB, MYBL1, MYBL2, MYCT1, MYOCD, NASP, NCAPD2, NCAPG, NCAPG2, NCAPH, NDC80, NEIL3, NEK10, NEK2, NEMP1, NPAS2, NPTX1, NSD2, NUF2, NUSAP1, NXF3, OIP5, OLFML3, ORC1, PALMD, PAMR1, PAPPA, PARP1, PBK, PCDH10, PCDHB10, PCDHB13, PCDHB14, PCDHB5, PCLAF, PCNA, PCOLCE2, PIEZO2, PIM1, PIMREG, PLA2R1, PLAT, PLEKHH2, PLK1, PLK4, POLA1, POLE, POLE2, POLQ, POU3F3, PPP1R3C, PRC1, PRG4, PRIM1, PRPS2, PRR11, PSMC3IP, PTHLH, PTPRB, PTTG1, RAD51AP1, RAD54L, RARRES1, RBL1, RFC3, RFC4, RNF180, RRM2, RTKN2, SACK1D, SAMD9L, SASS6, SEMA3C, SERPINB2, SERPINE2, SERPINF1, SESN3, SGIP1, SGO1, SGO2, SHCBP1, SHMT1, SKA1, SKA3, SLC14A1, SLC16A12, SLC16A4, SLC1A1, SLC43A2, SLC7A2, SLC9A7, SLITRK3, SMC4, SMIM3, SNED1, SPAG5, SPC25, SPMIP4, SRPX, SRPX2, ST6GAL2, STARD9, STC1, STIL, STK26, SULT1E1, SVIL, SYNE2, TACC3, TCF19, TFPI2, TGFBR2, TGM2, TICRR, TK1, TMEM132D, TMEM158, TMEM171, TMEM35A, TMPO, TNFAIP3, TNFRSF21, TNFSF4, TOP2A, TPX2, TRIM22, TRIM59, TROAP, TSPAN13, TTF2, TTK, TYMS, UBE2C, UHRF1, ULBP1, USP1, VCAM1, WDHD1, WDR62, WDR76, WEE1, WNT16, XG, XRCC2, ZNF367, ZNF724, ZNF730
